Paper: PMC8850641
Source: Rummagene, which extracts columns of genes from supplementary tables. Genes are given as human symbols even where the study used another organism, and not in the table's order.

Column: Table7.xlsx-Table_S7-Unnamed_3
Caption: Click here for additional data file
Genes (192): U2SURP, LRP1B, PCDH9, B3GNT3, ANKMY1, VIM, OCLN, BRD2, CRACDL, GFRA2, SIGLEC15, RXFP2, ZAN, CRP, RTF1, TGM5, MAP4, SELE, LRRC10B, GFI1, PCBP3, GNAZ, MTF1, RASA3, DSG2, PRSS36, RAB9A, EDNRB, THAP6, LYZ, GPX3, HECW1, SERPINB1, BARX2, ZC3H11A, S100A1, ABCG1, DNAJA1, KIF5A, NSG2, OCM, PALB2, GIPC3, TNFAIP2, SAFB2, YJEFN3, SOX10, CHST15, CENPF, TMEM238, CLINT1, GTF2IRD2, METTL27, COL8A2, SLC16A6, BSCL2, MICALL1, ATOH1, KIF20B, HDC, TMEM167A, GPR25, B4GALT3, TJP3, OPN5, PTGES, TSPAN1, CHRNA2, CERT1, HHIP, DOT1L, KCNMA1, DNAH7, FREM1, TSPEAR, PLLP, GRIA3, MUC5AC, PAPSS2, NGFR, SRCIN1, ARHGEF9, PRLR, PJVK, FABP2, SPON1, APOD, MYO15A, CUZD1, MPZL1, KCNH7, PROC, SALL1, FOXG1, GNAL, DBH, PPP1R1B, SLC2A11, FNDC7, HDAC7, COL5A2, SNRNP70, HTR1B, IMPA1, MYH9, ARHGEF33, NCOA7, CA6, EVI5, C10orf71, NELFCD, GCH1, MAP1B, PTGER4, B3GALT2, MAP3K19, CCDC50, OTOL1, SLC24A4, PRDM8, GPR143, FMN2, HTATSF1, NFKBIZ, PRKD1, DSP, HCN4, NAB1, KLF5, PCSK5, SLC13A5, GFUS, SLC5A7, SACK1B, CDH26, TMBIM1, PRTFDC1, HPS4, COL14A1, CHRNA7, WNT7B, SEMA4G, COCH, ANPEP, CLDN4, CA4, APCS, ODC1, AVPR2, SNRK, DCT, CD109, FBF1, TLR8, ABO, EPPK1, NME1, SLC6A13, MECP2, UBE2G1, EYA2, RIN3, GPR61, MC1R, MYO1H, NWD2, IGSF11, ASPN, MCHR2, TRIM17, CELSR2, SCARB1, CREB5, SLC18B1, FGF20, COL28A1, CHST8, MYH10, MYB, SLC25A53, KCNA10, TLX3, RHOB, INHBB, C5, PPFIA2, VTN, GPM6B, CKB, RGR, PTGER1, GPC5
